Source: Rummagene, which extracts columns of genes from supplementary tables. Genes are given as human symbols even where the study used another organism, and not in the table's order.

Genes (279): AASS, ABI2, ACAA1, ACAA2, ACAD9, ACSF2, ADD2, ADPGK, AGT, AKAP12, ALDOC, AMER2, AMPH, ANK2, ANTXR1, AP3B2, APOE, ARIH2, ARMCX3, ARSA, ARSK, ATP1A3, ATP1B1, ATP5F1D, ATP5PB, ATP5PO, B3GALT6, BASP1, BTBD17, C2CD2L, CACNA2D2, CAMK4, CAMKV, CARHSP1, CASKIN1, CAT, CBX1, CCDC124, CD47, CEP170, CKAP5, CKM, CLASP2, CLCN7, CLN5, CLPX, COL26A1, CORO1A, CPE, CPOX, CPT2, CRMP1, CTSA, CTSD, CXADR, CYB5R1, CYBRD1, CYC1, CYFIP2, DAB2IP, DACH1, DARS2, DBN1, DCX, DECR1, DEK, DHRS7B, DIRAS1, DLGAP4, DNAJC10, DNAJC6, DNASE2, DPYSL5, DYNC1LI1, ECHS1, EGFR, EIF3D, ELAVL4, ENO2, EPB41L1, EPDR1, EPHB2, EPHX1, EPN1, ERO1A, ESYT1, ETFA, ETFDH, FAH, FAM169A, FH, FMNL2, G3BP2, GAP43, GBE1, GDI1, GLB1, GLRX5, GLS, GNA11, GNAO1, GNAQ, GNB1, GNG2, GNS, GOLM2, GPM6B, GPRIN1, GSK3A, GSTO1, H1-0, H1-10, HADHA, HADHB, HIBADH, HIBCH, HK2, HMGA1, HNRNPA1, HNRNPAB, HPCAL1, HSD17B10, HSD17B11, IGSF3, IQSEC1, ISYNA1, ITGB4, JPT1, KHDRBS1, KIDINS220, KIF3A, KIF3B, KIF5C, KLC2, L1CAM, LAMA1, LAMB1, LAMB2, LAP3, LIMK1, LPAR1, LRPPRC, LTA4H, LUC7L2, MAGT1, MAN1B1, MAN2B1, MAP6, MAPT, MARCKSL1, MAVS, MCCC1, MID1, MRPL11, MRPL19, MRPL22, MRPL37, MRPL48, MRPS11, MRPS18B, MRPS27, MRPS5, MTCL3, MTHFD2, MTPN, MYEF2, MYH8, MYO5A, MYOM2, NACAD, NADK2, NCAM1, NCKAP1, NCSTN, NDUFA10, NDUFA13, NDUFB4, NDUFV1, NECAP1, NECTIN1, NEDD4L, NEFM, NEO1, NFASC, NGEF, NIPSNAP3A, NLGN4Y, NNT, NOVA2, NPDC1, NUCB1, OLA1, PACS1, PBX1, PDHB, PFN2, PGAP1, PGK1, PGM2L1, PHB2, PLA2G15, PLBD2, PLCB1, PLCB3, PLD3, PLEC, PLTP, PLXNA1, PODXL2, PPA1, PPFIA3, PPM1E, PPP2R5D, PPP3R1, PRPH, PRPSAP2, PRRT2, PRSS1, PRSS12, PRSS3, PSIP1, PTBP2, RAB3A, RAC3, RNF13, RPL27A, RPL7, RPS12, SDC2, SELENON, SERPINB6, SERPINE2, SF3A2, SLC12A9, SLC25A12, SLC25A24, SLC2A1, SLC2A3, SLC35F6, SLC3A2, SLC4A8, SLC7A5, SMS, SNAP25, SNAP91, SOD2, SPNS1, SQOR, SRCIN1, SRSF3, SRSF4, SS18L1, SSBP1, STAT1, STRN4, STX1B, STX8, STXBP1, SUCLA2, SUCLG2, SUMO2, SV2A, SVIL, SYN3, SYNJ2BP, SYNRG, SYP, SYT1, TAB1, TIMM44, TIMM50, TSC22D2, TSPAN3, TUBB4A, VAMP2, VTA1, WLS, ZC2HC1A, ZCCHC17
Column: supp_tables_ddy430.docx-1-Protein
Caption: 17 (17n1), 18 (18n5), 21 (21n1, 21n2 and 21n3) or 33 (33n1) repeats (40,41) (**Supplementary Material, Table S1**)  Click here for additional data file

Paper: PMC7372552
